Gene lists read by software from the paper's tables and supplementary files (Rummagene). Names were converted to human gene symbols, whatever the organism studied; row order is not kept.

Genes (60): ALOX15 G6PD GSS EMC2 FADS2 CD44 NQO1 SLC1A5 TP53 KEAP1 CS FDFT1 CISD1 ACSF2 AKR1C2 CRYAB HSPB1 AKR1C3 PEBP1 ACSL4 GLS2 FANCD2 PGD CHAC1 CARS1 HSBP1 ZEB1 SAT1 SLC7A11 RPL8 STEAP3 PHKG2 ALOX12 IREB2 GPX4 PTGS2 GCLM ATP5MC3 NFE2L2 GCLC ACO1 TFRC AIFM2 NCOA4 HMGCR NOX1 ALOX5 DPP4 ACSL3 CBS ACACA GOT1 HMOX1 SQLE ABCC1 AKR1C1 FTH1 NFS1 LPCAT3 MT1G
Column: fonc-15-1694932.nxml-Table_2-Ferrotosis-related_genes

Genes (16): NFS1 KEAP1 GSS ALOX12 FTH1 MT1G AKR1C1 SLC1A5 PHKG2 FADS2 CRYAB G6PD RPL8 GPX4 ALOX5 ACSF2
Column: fonc-15-1694932.nxml-Table_3-Ferrotosis-related_genes

Genes (16): CHAC1 NOX1 FDFT1 ACACA ABCC1 AKR1C3 NQO1 PGD TP53 ZEB1 LPCAT3 ACO1 GLS2 HMOX1 SQLE CARS1
Column: fonc-15-1694932.nxml-Table_3-Ferrotosis-related_genes_1

Genes (16): SLC7A11 ATP5MC3 ACSL3 ACSL4 GOT1 GCLM SAT1 NFE2L2 GCLC CS FANCD2 CD44 HSBP1 IREB2 NCOA4 TFRC
Column: fonc-15-1694932.nxml-Table_3-Ferrotosis-related_genes_2

Paper: PMC12631262
